Paper: PMC3436895
Gene lists read by software from the paper's tables and supplementary files (Rummagene). Names were converted to human gene symbols, whatever the organism studied; row order is not kept.

Column: pone.0044225.s006.docx-0-Symbol
Caption: Fig. S1 and **Table S1**  Summary of 193 gene features in prognostic expression signature. (DOCX)  Click here for additional data file
Genes (138): NDNF, PLOD2, RRM2, CTSE, SFTPB, SLC39A8, PCLAF, MALL, NKX2-1, VCAN, MELK, C4BPA, GPX3, COL1A1, MAOA, CYP4B1, CLIC5, PTPN13, SFTPA2, SPARCL1, CD302, CDC20, VEGFD, COL1A2, LPL, DSP, SFTPD, AUTS2, UBE2C, AQP1, BIRC5, IFT57, ATP8A1, SFTPC, ANK3, COL4A3, PRC1, PGC, CHRDL1, CEP55, GDF15, HNMT, CACNA2D2, MECOM, HOPX, KCNJ15, ADGRF5, PNMA2, TFPI, TSPAN8, MAGEA3, PLA2G1B, ADH1B, TYMS, AQP3, MMP12, HSD17B6, CTSH, SELENOP, FLRT3, RNASE1, CLDN18, CKS2, PFKP, CITED2, LIMCH1, RGCC, MLLT11, IL6ST, HLA-DMA, TPX2, CYB5A, DMBT1, ZWINT, MUC1, TMPRSS2, WIF1, TPSB2, FMO5, SULF1, FOXM1, SLC34A2, CAV2, BUB1B, GREM1, DPYSL2, TPSAB1, MGP, ABCA3, CPM, TMEM243, AGER, CDKN3, C1orf116, DLC1, LOXL2, HLA-DQB2, TMT1A, C7, CEACAM6, HLA-DRA, NUSAP1, HLA-DQB1, LAMP3, HPGD, COL11A1, FOSB, SELENBP1, TOP2A, AURKA, CAV1, SLC7A5, NEDD9, CLU, MAGEA6, ALPL, FRY, CALCA, LMO3, CCNB1, CENPF, MTHFD2, ASCL1, HBB, UBE2S, DRAM1, TFPI2, CLEC3B, TRIP13, ASPM, FHL1, COL5A2, AQP4, HLA-DPA1, CENPU, FOLR1, SLPI, SCGB1A1
